Paper: PMC9379324
Source: Rummagene, which extracts columns of genes from supplementary tables. Genes are given as human symbols even where the study used another organism, and not in the table's order.

Column: Table_6.xlsx-Supp_Table_S6_deid_geneexpressi-MBIOANL
Caption: differentially expressed in the disease control and disease progression subgroups ( Figure 2B and **Supplementary Table S6**)  Click here for additional data file
Genes (99): ABCC3 ACSL3 AHNAK AKR1C3 AKT3 AMOT APOL3 AREG AXIN2 BAD BAMBI CACNB2 CCL4 CD3D CD86 CD8A COL17A1 CREB3L1 CTNNBIP1 CXCL10 CXCL2 CXCL6 CXCL9 CXCR4 CXCR6 DHCR24 DSC2 DUSP10 EDA2R EGFR EN2 ERBB2 ETS2 F2R FGF11 FGFRL1 FGL2 FLOT2 FLT3LG GATA6 GBP1 GNLY GZMA GZMB GZMH HLA-E HPGD HSPA1L HSPA4L ID1 IDO1 IL13RA2 IL2RG IRF3 ITGA4 ITGB6 JMJD1C KITLG KRT19 KRT7 LAMA1 LCN2 LRG1 LRP12 MAGEA1 MAGEB1 MAGEB3 MAP3K20 MGST1 MKI67 MT1X MUC1 NES NRP2 OCLN ORM1 PCSK6 PGC POLB PRF1 PRKCA PRR15L PTN RAB27B RASD1 RASGRF1 RGS2 SETBP1 SFN SHC4 SLA SLAMF7 SPINK1 SPRY2 TAP1 TEK TSC22D3 TSPAN13 TXNRD1
